Paper: PMC12885431
Gene lists read by software from the paper's tables and supplementary files (Rummagene). Names were converted to human gene symbols, whatever the organism studied; row order is not kept.

Column: KMAB_A_2622746_SM8713.xlsx-Table_S2-Supplemental_Table_S2_Extended_molecular_characteristics_of_bi-_and_multi-specific_4-1BB_agonist_antibodies_Supplement_to_Table_2
Genes (15): EGFR, VTCN1, CD47, TNFRSF4, CLDN6, GPC3, FOLH1, CLDN4, CD19, CD24, MELTF, CD274, CEACAM5, ERBB2, CD40
